Paper: PMC9580951
Source: Rummagene, which extracts columns of genes from supplementary tables. Genes are given as human symbols even where the study used another organism, and not in the table's order.

Column: fbinf-02-835892.nxml--Hits
Caption: features. MTGO clustering identified 70 functional modules, with 16 of them containing BRD proteins (**Table 5**)  MTGO clustering results for BRD ProteinsATAD2, BAZ1A, BAZ1B, BPTF, BRD2, BRD7, BRD9, BRWD1, CBP, P300, KAT2A, KAT2B, MLL, PBRM1, SMARCA4, TAF1, TRIM24, TRIM33BAZ2B, BRD3, BRD4, ZMYND11BAZ2A, BRDT, SMARCA2BRPF1, BRPF3, TRIM66CECR2, PHIPBRD1, TRIM28ATAD2BSP100SP110SP140ZMYND8BRD8BRWD3TAF1LASH1LSP140L
Genes (9): KAT2A TRIM33 TRIM28 ATAD2 BRPF3 BRDT KAT2B BAZ2A SP110

Column: fbinf-02-835892.nxml--BRD_proteins
Genes (10): ATAD2B SP110 SP140 SP100 SP140L TAF1L BRWD3 BRD8 ZMYND8 ASH1L
